Gene lists read by software from the paper's tables and supplementary files (Rummagene). Names were converted to human gene symbols, whatever the organism studied; row order is not kept.

Genes (18): APC, BRCA1, BRCA2, CDH1, CDK4, MEN1, MLH1, MSH2, MSH6, NF1, PMS1, PMS2, PTCH1, PTEN, RB1, RET, TP53, VHL
Column: v1.xml-Table_1-Gene

Paper: PMC13297443
